Paper: PMC6739329
Gene lists read by software from the paper's tables and supplementary files (Rummagene). Names were converted to human gene symbols, whatever the organism studied; row order is not kept.

Column: 41598_2019_Article_49234.nxml--Name
Caption: rigor, proteins that were present only in the +UV samples or had at least **1**  List of 20 most enriched candidate SA-binding proteinsENO1PKM2ACTN1FLNBLRP1HOIP/RNF31SNX1MIC60ILF3HSPA6FYCO1GPR180RB1CC1INTS7TMEM33PDCLMATR3TACC3HNRNPKEIF4G1
Genes (18): ACTN1 EIF4G1 ENO1 FLNB FYCO1 GPR180 HNRNPK HSPA6 ILF3 INTS7 LRP1 MATR3 PDCL PKM RB1CC1 SNX1 TACC3 TMEM33

Column: 41598_2019_49234_MOESM5_ESM.xlsx-S5-Unnamed_2
Caption: while 1,150 disorders/diseases were associated with at least one of the cSABPs (Supplementary Table **S5**)  Supplementary Table S5
Genes (69): AARS2 ACTN1 ALDH1L2 ALDH5A1 ANKFY1 BICD2 CALU CAST CBL CPS1 CTDP1 DIAPH3 DNM2 EIF4G1 ENO1 FLNB FLNC FTL FYCO1 GLDC GPHN GSTM2 HCFC1 HNRNPK HNRNPR HSPA6 HUWE1 IARS2 IKBKG IMMT JUP KDM5C KIF11 KIF14 KIF1A LASP1 LLGL1 LRP1 LRRFIP1 MATR3 MFN2 NBEA NDRG1 NEK9 NFKB2 OPTN PASK PCCA PCMT1 PDCD6IP PHF6 PIP4K2A PKM PLAA PTER RAB5A RANBP10 RB1CC1 RNF31 RNPEP SERPINB6 SF1 SPTAN1 SQSTM1 TACC3 TCOF1 TPM4 TUBB3 ZFYVE16
